Paper: PMC9004411
Gene lists read by software from the paper's tables and supplementary files (Rummagene). Names were converted to human gene symbols, whatever the organism studied; row order is not kept.

Column: msac060.nxml--Synonymous_Codons
Caption: hypothesis of random use of synonymous codons in highly expressed genes from χ2 tests (**table 1**)  Optimal codons in MicrobotryumGCACGAGGAATACTACCATCCACAGTATAG
Genes (10): TAT, TSHZ1, TBX1, GAA, FLVCR2, CAT, SERPINA1, GLYAT, QPCT, UGT8

Column: msac060.nxml--Unnamed_3
Caption: hypothesis of random use of synonymous codons in highly expressed genes from χ2 tests (**table 1**)  Optimal codons in MicrobotryumGCACGAGGAATACTACCATCCACAGTATAG
Genes (7): PCYT1A, ATM, SFXN1, CGA, ITGA2B, GCA, FBN2
